Gene lists read by software from the paper's tables and supplementary files (Rummagene). Names were converted to human gene symbols, whatever the organism studied; row order is not kept.

Genes (9): SRSF10, SRSF9, SRSF3, SRSF6, SRSF5, SRSF7, SRSF4, SRSF2, SRSF1
Column: genes-13-01659.nxml--Splicing_Factor_Name
Caption: breast cancers [45,46,47,48,49] and in non-solid tumors such as leukemia and acute lymphoblastic leukemia (**Table 1**)  The effects of SR proteins in cancer cellsSRSF1SRSF2SRSF3SRSF4SRSF5SRSF6SRSF7SRSF9SRSF10

Paper: PMC9498594
